Paper: PMC13588685
Gene lists read by software from the paper's tables and supplementary files (Rummagene). Names were converted to human gene symbols, whatever the organism studied; row order is not kept.

Column: CNS-32-e71135-s001.xlsx-The_predicted_substrates_for_DT-Gene_Symbol_Substrate
Genes (39): BCL6, BRCA1, CASK, CDK1, DVL2, DVL3, EPHB6, ESR1, GRK2, KLHL12, LCP2, MAST2, NOTCH2, NOTCH4, NR2F2, NR3C1, NR4A1, PARP1, PPARA, PSMD10, RGS14, RGS2, RGS3, RIPK1, RIPK3, RXRA, SPOP, TBK1, TGFBR1, TICAM1, TP63, TRAF2, TRPV1, TRPV4, ZBTB16, ZBTB17, ZBTB25, ZBTB32, ZBTB43
